Paper: PMC5417364 (part 3 of 4)
Gene lists read by software from the paper's tables and supplementary files (Rummagene). Names were converted to human gene symbols, whatever the organism studied; row order is not kept.

Column: npjgenmed201620-s13.xls-A5SS_EXC-Unnamed_2
Caption: Click here for additional data file
Genes (149): UTP15, ARMCX5, FDPS, METTL21A, CHTF18, DCAF10, NDUFV1, DROSHA, HOMEZ, AAAS, CUL7, NTSR1, FIBP, BCAR1, ZNF740, MAD2L2, AKAP8L, UBR3, SSR1, AP3M2, EIF4E, HMGN3, PDLIM3, SPATS2L, GPRC5C, SPINT1, CD151, PTK7, PRIM1, CATSPERQ, IMP4, HNRNPC, DNAJC19, DBP, TGDS, EIF4A2, HOOK3, NDUFS8, AP2B1, CTBS, FBXO41, AHSA1, CXXC5, GNL3, RPS3, SRSF8, PKP4, YAP1, ISY1-RAB43, BRPF1, GGNBP2, NIPBL, ANLN, KAT5, GEMIN2, RPS2, HSF4, FASTKD4, MATR3, PACRGL, ADAMTSL5, RPL21, CNOT1, ZBTB44, ELOVL5, EIF3C, SPINT2, ZNF250, CNOT8, MATCAP2, PSMD4, ALDH16A1, ZNF707, BANP, QSOX2, OSBPL3, DENND2D, RXYLT1, PPP3CC, LDAH, SAT1, RAP1B, MAP4K4, ANAPC11, SRSF1, CSTF1, PANK2, YDJC, CCDC66, SLC38A1, RPL15, THAP6, RNF43, ASIC1, THOC5, TENT2, CSNK1A1, SERF1B, ZNF544, HBG2, NOB1, B4GALNT4, LOXL2, ANXA2, BPTF, RSPRY1, MSANTD3, TROAP, USP46, RNF114, MCEMP1, WWC1, HAVCR2, LMBR1, PABPC1, SMARCB1, PRRC2C, DAP3, NUF2, TEX10, C18orf54, ABTB1, UBAP2L, ROR2, LRRN4CL, RPL37, STYXL1, LETMD1, PCMT1, RPL13, UROD, SPIDR, COMMD4, RPL10A, RPL12, PDLIM2, E4F1, MADD, CEP170, SS18L1, DHDDS, MRPS33, APEX1, BAIAP2, SLC52A3, TEDC1, GUSB, RPL7A, CDK11A

Column: npjgenmed201620-s13.xls-AFE_INC-Unnamed_2
Caption: Click here for additional data file
Genes (205): RPAIN, PCYT1A, FAM133B, SMIM8, TM2D3, HMGA2, CDKN2A, RRP8, TKFC, KNSTRN, ZNF589, TTC7A, NAXE, MED4, NCAPD3, PIGH, NPC1, FGFR1, SEH1L, HPCA, HAUS6, SDCCAG8, ING5, PMFBP1, GPS2, HBG2, ACP1, RACGAP1, BLTP3B, ATP1B3, ZNF845, GRHPR, ZNF771, ANKRD11, TAF1, RUNX1, UBE2D2, PCID2, ARMH4, ECHDC2, MAT2A, DGLUCY, RUFY2, SF1, ZNF680, NDE1, NMNAT1, ZNF264, PPP1R21, EXOSC7, CCDC57, ZNF283, ANKRD10, PRR11, NUDT5, SETD7, CNOT3, NDUFS7, C15orf40, ARPC2, DUT, MAPKAP1, IQSEC2, PDCD6, AP1S2, AP3S1, CFAP92, BTN3A1, TCF25, CSNK1E, POP5, GMPS, CNOT4, GCOM1, TLCD4, CHURC1, ENSA, TOPBP1, CYFIP1, LARP1B, CTNNB1, SGO1, SNAP47, ERI1, TUBB6, ZNF227, TVP23C, LLGL2, ITGB1BP1, ACP6, STK24, ZSWIM6, HNRNPLL, PRRC2C, DCBLD1, TACO1, MTMR1, MACROH2A1, KCTD7, GPRC5C, SMUG1, ZNF226, THOC3, MICOS13, PLAUR, FAIM, KIAA0586, OSBPL1A, SLCO4A1, UBAP2L, AIG1, EIF4E, ATP6V1E2, RPS21, PRKX, TPM1, PLEKHA8, SH3PXD2A, SMIM15, RPL28, ZNF721, ATPAF2, COQ4, ZNHIT3, VRK3, ZNF10, LUC7L3, ERICH1, CD44, PRELID2, TMEM223, ACAD8, AP2M1, PLCXD2, RPL31, LCOR, CD58, FBXO11, C8orf44-SGK3, SLC35A3, ATG4B, CERT1, TZMP1, DEK, SFXN1, COL12A1, TANGO6, NAAA, PPP1R7, RUNX2, CCDC32, ERCC1, KMT5B, ST7L, MAX, PIGG, DHRS7B, SLC9B1, OSGEPL1, ZNRF1, PEDS1, HNRNPH1, POM121C, ACOT8, TPGS2, NOP56, ZNF584, CIAPIN1, CAMTA1, E2F3, RAB24, BCCIP, NDUFA7, EVPL, H2AZ2, MTAP, CAPS2, ERCC6L2, OXNAD1, METTL23, SSR1, PACRGL, SKP1, ZNF525, C9orf85, CEP70, DNM2, SIRT5, KATNBL1, VPS35L, SLC16A14, ECH1, METTL6, HMCES, KLHL5, ZBTB25, SEC31A, NOL7, GOSR2, HNRNPDL, THAP3, SLC35D1, NTPCR, ZSCAN25, NAE1

Column: npjgenmed201620-s13.xls-AFE_EXC-Unnamed_2
Caption: Click here for additional data file
Genes (334): UBFD1, TMEM98, CXorf38, GSTM4, RAD51B, TMPO, CBX7, GNB1L, RPL37A, PTCHD4, BUD23, SHLD2, ZSCAN30, CALML4, MYO1D, L3MBTL1, RPL28, ENDOV, CDV3, PDCD2, TAB1, TSEN15, AFMID, ARFGEF1, MPI, MATR3, ACOT11, SEPTIN6, NOL7, ZNF91, CYBA, SLC44A5, RUVBL1, MTHFD1, MKNK2, NAAA, ITFG2, GATD3, CYBC1, COA4, ZNF3, CC2D1B, METTL21A, ZNF706, AIFM2, LHPP, IKBKG, HBG2, PICK1, LTAP1, ARMH4, UTP23, SRCIN1, EDEM2, ZFP41, SRPRB, SYN2, MRS2, OSGEPL1, CCNH, SEPTIN8, UBE2F, ZNF473, GNPDA2, ANKRD16, BMP2K, NKD1, CYB561A3, MBTPS2, STPG4, PNKD, TICAM2, GPATCH2L, FOXN3, BICD1, EPS15L1, PABPC1, TMEM138, ITGB1BP1, PLCB4, NELFB, PPIE, DHDDS, PACRGL, ARHGAP26, VTI1A, ZNF551, SOX7, CAPG, CSNK1A1, MTFR1, ETFRF1, TPST1, TMEM182, SPHK2, PRMT2, SLIRP, KCTD17, RPL31, SLC6A16, PPP2R1B, CRBN, LYRM2, TCEANC2, TVP23C, ZNF800, ZNF771, PRKRIP1, TTC19, NFE2L2, OGG1, CNOT2, ZNF264, CCHCR1, ARMC9, ATP2B4, TESMIN, LETMD1, MCFD2, PHF3, C3orf52, EXD3, TSEN2, ZNF589, ESD, ILF3, RPS29, SLC25A36, DYNLRB1, TMPRSS9, ARHGEF1, ZNF518B, ZDHHC24, PAM16, BCL2L13, PLEKHJ1, KRABD4, PIN4, ERGIC1, ZBTB35, GFOD2, ZSCAN2, SMN2, DDTL, API5, ZNF860, RBM19, SF1, FXN, PLAC8L1, MRPL37, FKBP11, LYSMD4, MIPOL1, MFNG, KIAA1586, OR2AE1, RAPH1, PCBD1, THOC2, CEP95, THAP6, LRRC61, PDLIM2, SKP1, HEYL, TBX18, CSNK1E, NBPF1, MARVELD3, BEND7, WWOX, HES2, COG5, RFC3, CNOT7, C1orf216, NIPAL3, CHMP6, SMARCE1, SPACDR, SMIM11, WIPF3, UBE3B, UBIAD1, LYG1, SRSF2, ZNF845, AK2, PPCS, LRTOMT, MAPK13, MED22, LSS, ZNF678, ZBTB37, RPS3, METTL6, NGDN, USP36, TSLIG2, C15orf40, ZNF483, APC, SH3PXD2A, SCAF11, ZNF512, POLR2F, FBXO28, MRPL43, ENSA, ZNF124, TPCN2, ODF2L, ZNF83, OXNAD1, MAGI1, MTAP, MMRN2, WDR73, DRICH1, PARD6G, SNX14, ERICH1, FAM124A, LCLAT1, ZNF576, PML, C19orf25, CENPS-CORT, PTGES3L-AARSD1, C12orf60, KIAA0586, CASP9, CKLF, C16orf46, INTS5, DESI1, ZNF655, TMEM165, STAT1, RBM28, FAM47E, DBF4B, ADCK2, ZCCHC2, TPGS2, MAGI3, SYNGR1, GTF2H2, PTCD3, PFDN6, TTI2, RPS27A, LCORL, PPARA, BPTF, CHM, RBP1, SEC22C, IBA57, SYCP2L, PWWP2A, RPL4, SLC30A9, IVD, MACROD1, DRC8, ATP6V1E2, PLEKHG1, TAF9, HOXB7, ZNF254, ECHDC1, VRK1, WDR20, INPP4B, EPG5, HGS, GOSR2, ZNF84, SLC35F3, EPS8L2, SCRIB, MRPL23, ZNF346, PPIL2, CALR3, SCFD2, KCNAB2, TTC36, RBFA, DTWD1, LY6E, VRK3, MMS22L, ZNF544, KCNC4, KIAA1958, EIF4E2, TCFL5, PTPN2, RBM39, ENAH, C8orf76, SKP2, MPP3, CCDC32, TRIM37, BOD1, MRNIP, UFSP2, TRAPPC4, HMGCL, SPAG1, PDAP1, BTN2A1, COX4I1, BLOC1S6, ELAVL1, IKBIP, MFSD12, CSNK1D, LAMP2, KLHDC4, PILRB, ZSCAN9, CHST15, POLA2, RBM4, ZNF559, MIA, FBXO3, ACYP1

Column: npjgenmed201620-s13.xls-ALE_INC-Unnamed_2
Caption: Click here for additional data file
Genes (201): NMNAT1, SDCCAG8, PIGH, ECHDC2, RUFY2, PPP1R7, HMCES, RPAIN, HNRNPLL, SMIM8, MAT2A, CCDC57, CIAPIN1, SLCO4A1, ZNHIT3, FBXO11, SH3PXD2A, ARMH4, TKFC, ZNF283, NAAA, PPP1R21, TAF1, FGFR1, MICOS13, FAIM, ZNF680, TLCD4, AP1S2, RPL31, EXOSC7, KATNBL1, NPC1, VRK3, SLC35D1, ENSA, ERICH1, SMUG1, MACROH2A1, NAXE, DCBLD1, ZNF771, RAB24, GPS2, SEH1L, VPS35L, PLCXD2, C8orf44-SGK3, METTL23, TOPBP1, ACAD8, DNM2, LARP1B, RUNX1, ZBTB25, ZNRF1, ZNF525, GPRC5C, NUDT5, MTMR1, NCAPD3, ATP6V1E2, MED4, CNOT4, RRP8, FAM133B, TTC7A, DHRS7B, CFAP92, POP5, LLGL2, ZNF584, ST7L, PRRC2C, PLAUR, TMEM223, CNOT3, EVPL, CCDC32, C15orf40, AP3S1, EIF4E, SGO1, GCOM1, RPL28, SF1, CTNNB1, AIG1, SEC31A, DGLUCY, SNAP47, ACOT8, CEP70, ZNF589, SLC16A14, RACGAP1, COL12A1, TM2D3, NDUFS7, CYFIP1, OXNAD1, THAP3, CERT1, CDKN2A, AP2M1, GRHPR, HMGA2, ZNF721, ERCC6L2, ERI1, ZNF845, PLEKHA8, STK24, LUC7L3, ZSWIM6, KIAA0586, SMIM15, CD44, PRKX, TCF25, SETD7, UBE2D2, BTN3A1, PEDS1, ATPAF2, PRELID2, PDCD6, GOSR2, NTPCR, COQ4, UBAP2L, ACP6, ZNF227, HBG2, ZNF226, TVP23C, DUT, CHURC1, CAMTA1, ERCC1, KMT5B, SIRT5, OSGEPL1, PACRGL, SLC9B1, C9orf85, RPS21, ZNF264, SSR1, DEK, CD58, TPM1, MAPKAP1, ANKRD11, ING5, METTL6, TPGS2, MAX, BCCIP, ATP1B3, NDE1, ZNF10, TUBB6, MTAP, GMPS, KCTD7, HAUS6, E2F3, ITGB1BP1, ACP1, POM121C, NDUFA7, KNSTRN, LCOR, OSBPL1A, HNRNPDL, HNRNPH1, TACO1, ARPC2, PIGG, PCID2, CAPS2, THOC3, KLHL5, IQSEC2, SKP1, CSNK1E, PRR11, TANGO6, NOL7, ATG4B, NOP56, ECH1, ZSCAN25, PCYT1A, ANKRD10, NAE1, SLC35A3, H2AZ2, BLTP3B, SFXN1

Column: npjgenmed201620-s13.xls-ALE_EXC-Unnamed_2
Caption: Click here for additional data file
Genes (326): GNPDA2, TSEN15, ZNF845, EPS15L1, DTWD1, MRPL43, NBPF1, GPATCH2L, OGG1, CDV3, HEYL, CALR3, KCNAB2, ZNF91, KCTD17, ZFP41, MACROD1, PARD6G, API5, GSTM4, RBM39, SMIM11, WDR73, IKBKG, DESI1, KIAA0586, LAMP2, HBG2, OXNAD1, ODF2L, CBX7, SYNGR1, POLA2, GOSR2, WDR20, TMEM138, ZNF84, ZNF83, UFSP2, COX4I1, MRPL37, PRMT2, ERGIC1, CRBN, CHST15, CC2D1B, THAP6, PPIE, BPTF, MTAP, SLIRP, ENSA, OR2AE1, RBM19, SKP2, UBIAD1, SCFD2, RBM28, CSNK1D, LCLAT1, SF1, TTI2, ZNF551, SHLD2, EXD3, MARVELD3, SEPTIN8, SCRIB, RPS3, MMRN2, C8orf76, CYBC1, TMPRSS9, PCBD1, ACYP1, HMGCL, C1orf216, HES2, C12orf60, PPP2R1B, ZSCAN30, ETFRF1, ATP2B4, CYBA, ZNF518B, ZNF678, KIAA1958, NIPAL3, PML, EPG5, TMEM165, MBTPS2, C16orf46, PPCS, ARFGEF1, LRRC61, FXN, MED22, CNOT7, RBP1, VRK1, TBX18, CALML4, CHMP6, LETMD1, INPP4B, ZNF559, STPG4, RPL31, STAT1, ENDOV, SMARCE1, USP36, TTC36, BOD1, SEPTIN6, SMN2, LSS, LTAP1, PLEKHJ1, MAGI3, ATP6V1E2, LY6E, DRC8, PDAP1, UTP23, RPL4, TTC19, SRSF2, PICK1, CENPS-CORT, SCAF11, ITFG2, NGDN, GNB1L, ZNF655, MTHFD1, FKBP11, TMEM98, POLR2F, ZNF254, SYCP2L, PAM16, ZNF264, RFC3, GFOD2, ITGB1BP1, WIPF3, BICD1, SLC35F3, CNOT2, BMP2K, RBFA, HGS, TICAM2, BCL2L13, TAB1, SOX7, COA4, PDLIM2, SH3PXD2A, BTN2A1, RPL37A, DRICH1, MAPK13, TPST1, IKBIP, IVD, DHDDS, ZNF800, TCEANC2, PTGES3L-AARSD1, SRPRB, PFDN6, FAM47E, ECHDC1, APC, VRK3, ANKRD16, AIFM2, C3orf52, LCORL, OSGEPL1, TMPO, SPACDR, BLOC1S6, PLAC8L1, NAAA, KLHDC4, TAF9, NFE2L2, CCNH, SNX14, C19orf25, ARMC9, ELAVL1, PIN4, MMS22L, TPGS2, METTL21A, PHF3, RPS29, ZSCAN2, PRKRIP1, COG5, KCNC4, PILRB, CASP9, TRAPPC4, SYN2, TRIM37, DYNLRB1, SLC6A16, PABPC1, PTPN2, ZNF706, TPCN2, DDTL, ARHGEF1, MFSD12, UBE2F, ZNF576, SPAG1, INTS5, EDEM2, RUVBL1, MRNIP, ZNF346, ZNF512, PWWP2A, KIAA1586, SLC30A9, PPARA, RPL28, DBF4B, CSNK1A1, ZNF3, ZNF124, CXorf38, WWOX, MKNK2, ILF3, IBA57, CCDC32, ACOT11, NOL7, PTCD3, ZSCAN9, FBXO3, LYRM2, MPP3, AFMID, TCFL5, CSNK1E, MRS2, EIF4E2, ZNF473, TSEN2, NELFB, ZNF860, CEP95, THOC2, ESD, CCHCR1, FAM124A, TMEM182, TVP23C, PNKD, NKD1, MATR3, LYG1, ZNF589, ZDHHC24, GTF2H2, BUD23, ZNF771, MIA, LRTOMT, PTCHD4, PDCD2, SPHK2, ZNF544, UBFD1, CYB561A3, CAPG, FOXN3, MIPOL1, PLEKHG1, ARHGAP26, FBXO28, GATD3, SEC22C, ENAH, MCFD2, CKLF, HOXB7, SRCIN1, ARMH4, ZCCHC2, LYSMD4, MPI, KRABD4, METTL6, CHM, MTFR1, EPS8L2, SKP1, AK2, MRPL23, PPIL2, SLC25A36, MYO1D, ADCK2, VTI1A, RAD51B, RPS27A, C15orf40, TESMIN, BEND7, ZBTB35, UBE3B, TSLIG2, RBM4, LHPP, ERICH1, PACRGL

Column: npjgenmed201620-s12.xls-protein-coding-Unnamed_1
Caption: Click here for additional data file
Genes (2242): GGACT, TFAP2E, CDKN2B, ETS1, SEPTIN3, MMACHC, PRPF19, ID1, LOXL4, SDCBP, MEIS3, PIH1D2, PLEKHH1, PIGW, EZH1, NOXA1, NOL10, GRB7, SLCO1B3, MRM3, WNT7B, H6PD, BTG2, MEGF6, BBS2, PTK6, TRMT6, CAMLG, SPACA9, MRPL46, VPS37D, NME5, TCF19, PKIB, TGM2, PDK1, ERRFI1, NOC4L, GABPB2, GEMIN4, KLHL24, GEN1, JUNB, TAB2, SP5, MMS22L, HNRNPDL, WDR5B, H3C1, EPB41L1, ARPC5L, HAUS1, H2BC5, MMP11, CFAP210, ARRDC3, RLF, PTRH1, UTP3, PPL, MTFR2, GINS3, C1orf115, DPYSL4, ESCO1, ARHGEF17, ZFP36L1, STRIP2, EVI5L, PSMC3IP, SLC25A27, IGF1R, EBNA1BP2, PIK3R4, SERF1A, PSD3, INSR, ANTXR2, BAK1, ARID5A, MAFF, HSPBAP1, SLCO4A1, BCL3, KCNK13, TRMT2A, FERMT1, CTPS1, CTNS, CCDC110, RWDD2B, C4orf46, DHX29, FADS3, BOLA3, MR1, IDH2, PIGQ, FIBCD1, EIF1AX, MCM6, EIF5B, AAMDC, ABTB1, DDR1, DUSP2, PRPH, MLKL, RBPJ, TEX30, MOCS3, ITGA7, AADAT, HSPA8, SLC2A13, ODC1, RDH10, FASTKD2, RAD51AP1, RIOK2, NUP42, CDC123, LIAS, DTNB, BMERB1, SKIL, C1orf122, NR1D1, MRPL1, MAGI1, PML, TMEM97, BRI3, FBLN1, HAUS8, TRIM5, CTHRC1, TIMM44, H3-3A, ALG10, RARA, CELSR2, ASF1A, SURF2, CHST6, ONECUT3, ATP6V0A2, ZNF142, RALGPS2, NGEF, GPSM1, NIFK, PGPEP1, DIRAS3, MROH1, ARVCF, FOSL2, RPL30, FAM110A, DPEP1, TFB2M, FASTKD3, CTNNBIP1, AHCYL1, ZSCAN30, PAIP2B, RAB6A, TBC1D19, MAP1B, USH1C, RTN2, EMILIN2, KCNC4, USP40, H1-0, DCLRE1B, GARRE1, SURF6, ATAD3B, CHMP1B, CCT2, HNRNPU, CIC, OLFML2A, NAA20, QTRT2, LZTS3, ABL2, HSPBP1, MAGOH, RWDD1, GPR37, SIRAL1, RBM12B, TAMM41, FUS, ARTN, ERO1A, TRIO, SDR42E1, SACK1H, MMD, GNAZ, CCDC97, SDSL, ADM2, FMNL2, FOSB, PRX, UBIAD1, ZNF296, KMT2A, RUVBL1, HNRNPM, DNAJB9, ZBTB44, MAPT, MCAT, SCNN1A, FAM117A, SLC43A3, DDX60L, LNX1, ABHD5, C1QTNF6, MACROD1, BSPRY, BIRC3, SLC38A7, LZTS2, TMEM59L, WDR53, EGR1, IFIT5, HPCAL4, RMDN2, BRAF, CORO2A, ANKRD37, PHF5A, DDIT4L, PIM1, NTN1, ZNF160, SLC25A33, RNF123, GINS2, MARS2, RPF2, NUCLEOLIN, BRSK1, FYN, PNPLA5, ELOF1, PRDM10, ATP11B, DIMT1, TIMM22, MTERF1, ZNF516, WDR26, ALG5, IRF2BP2, PAQR8, SLC41A1, DENND3, ADM, TLE2, KRT32, RUNDC3B, DFFA, ZNF496, SLC17A5, EEF2KMT, STX1A, NMB, EDEM1, ZNF480, SHFL, CST6, ZC3H8, COL6A1, TIGAR, HIVEP2, SMAP1, CYFIP2, SARDH, UTP15, ZSWIM4, MRPL18, CCNE1, CRYBG3, PANX2, FNBP1, ZNF219, THAP7, PKMYT1, ZNF107, ATP6V1C2, C12orf60, S100A6, ARHGEF25, IGSF3, DNASE1L1, SETMAR, ABCA2, SIRT4, GSE1, SLC29A1, HES1, SLC9A5, SOWAHB, HK1, PHLPP2, IFT140, WDR3, COL9A3, WDR27, TMCC1, MXRA7, SNX17, MIS12, JUND, MLXIPL, ERLIN2, ZW10, ATXN1, ANO6, TCHP, PHLDA1, AARS2, DDX1, FAM111B, AK4, LURAP1L, SEC24A, ZXDA, C11orf68, OR51B2, HLA-F, ARHGEF3, TC2N, PC, RIOX2, DDIAS, SNX25, CNTNAP3, NUMB, DNAAF2, ZNF691, RAB35, MBD5, ZNF30, MN1, FIGNL1, ATP8B3, MRPL49, GAB2, IL3RA, ACTL8, PPIF, TGFB1I1, SLC25A32, CACNB3, RFXAP, PITPNM2, NDE1, NEURL1, TMPO, CELSR1, SHROOM1, SMIM14, AFF4, TBC1D25, ZNF217, BRIX1, NT5M, GNPDA1, DYNC1H1, CLTC, FAM168A, RALGDS, SPAG9, LTK, LAMB1, TGS1, RNF19A, LARP4, WDFY3, KIF9, LDHA, ESYT2, GPRIN2, SYNGR3, PFKL, OBI1, CXCR4, EHD2, HERPUD2, EXPH5, CARD19, AGRN, THTPA, ZFP36, SNRNP40, PLEKHG6, CDCA7, DTL, ZBTB4, RABGAP1L, NBN, PLOD2, FHIP1A, FLAD1, KDM4B, ANKRD9, RIGI, SRBD1, RILPL2, TMEM79, UTRN, SGSM2, CCNQ, VASN, KANK3, IL11, EIF2B1, TMTC2, GPAM, LSG1, KDM6B, ART5, GEMIN6, LRRC56, BEND3, MAFA, FRS3, TRIQK, ZFAND2A, ULK2, FAM47E-STBD1, SPHK2, FGD6, DNTTIP2, GID4, MSRB2, OGFOD1, SAPCD2, STK17B, RIC1, DCLRE1A, H2AC19, GLMN, RANBP1, ITGA2, ZBTB5, LYNX1, ADPRM, C1orf116, CRABP2, SNX30, SLC19A1, E2F1, SERINC5, PLEKHM3, TRIM14, OXCT1, CAPN5, TMEM8B, CACNA1H, POGLUT2, SIPA1L3, SIPA1, DNAJA1, NIPAL3, DCAF10, CDS2, DOK4, UBXN7, WNT6, POLR1F, RAD18, ERCC1, FKBP7, PDK4, DFFB, BLTP1, MID2, KIAA1217, SYNPO, CRLF1, VMA12, REP15, YPEL5, SEMA6A, ING1, PLEKHH2, PATJ, MEF2C, SEC11C, H2AC14, MTRR, MRPL20, TIGD5, NCOA3, ARL4C, ISL1, NFKBIA, ATAD3A, TGFBR3, ANO8, MRM1, MYO1E, CNOT6L, TBKBP1, FAIM, GTF2H3, DDIT4, PRSS8, PTCH1, CA8, RRP36, TSSC4, BCAS3, RICTOR, HYLS1, NMI, MIPEP, RIMS3, ORC1, SERPINB1, NUAK1, CLUH, ASAH1, MRPL40, KCMF1, PRMT6, DPH3, OGG1, PSMC5, PCYOX1L, DHX35, C3orf80, GMPPB, LMNTD2, ABCB10, CCDC120, ALPK1, TSLIG3A, ACTA2, SERGEF, AP1S3, SLC12A6, CIB1, ZFP64, TSEN2, RAB6B, LRP2BP, PEAR1, DUSP12, GEM, ANO9, SDC4, CSE1L, HSD17B10, ABAT, CDON, CMIP, MCMBP, KLK1, PIP5KL1, BYSL, ATRN, ORC5, IDH3A, TP53INP1, RPUSD1, MAML3, TMCC3, TLE3, SRSF2, TCP11L2, PEAK1, GP1BA, TRPT1, ABHD8, SERTAD2, LPIN3, KCTD21, BLOC1S2, TMEM138, HERC3, ARRB1, SLF1, KIAA2013, SEZ6L2, RWDD4, C12orf43, POLR3B, FKBP8, SMAD3, GFPT2, VWA7, RADX, MAPRE2, SPEG, ARMC6, LPIN2, CYCS, AHNAK, COPG2, TNIP1, MMP28, SLC26A6, ZNF341, TIMM8A, PFAS, PCSK6, GCDH, PPP2R1B, CGN, CSTF2, ATPSCKMT, NOTCH3, TTI1, UMPS, PLEKHA2, UNC13A, LARP6, GPR146, ABCE1, LMO2, TCF7L2, IZUMO4, PIAS3, SERINC3, RBMS2, PPFIA4, H2AC20, KCNK1, ALDOA, MRPL35, LHPP, ETF1, NOL8, MUC3A, TMEM45A, RFC4, WDR76, RC3H1, CHST15, SAMTOR, TRIM35, TRA2A, SLC68A1, TRIM2, NUP54, MAK16, FBXO32, SLC35B1, SH2D2A, TNFRSF10C, ST3GAL5, KRT15, API5, BBX, WDR4, EIF3J, EEIG2, TCEA2, SLC44A3, CITED2, IER2, MRPL47, SLC27A1, KCNMB4, DEPTOR, SLC16A14, CAT, PPID, HERC6, ZNF185, KNDC1, ITPKA, MPI, FERRY3, KHK, NXT1, NR2C2AP, CLYBL, AGO4, BRCA1, STEAP1, FOXO6, DHX34, TIMM10, CLDN4, EEF1A1, MRC2, POLR2J2, ZNF292, GPR161, MRPS12, EIF5AL1, NBAS, RALGAPA2, CHAC1, SLC1A4, XRCC3, HCFC1R1, ADRM1, PPARA, TNIK, EIF4G1, SENP7, H2AJ, TTC4, EMC8, GMNN, ANGPTL4, DDHD2, RAD51, SLC67A1, ICAM5, CDK18, BRWD3, TIMM10B, SEMA3C, QDPR, ERMP1, RRP1, CEP250, ACSS2, SEC24D, COL6A2, GOLGA2, NOP16, PSMD1, MTHFR, SDCBP2, LCMT2, URM1, TMF1, PHLPP1, PSAT1, TFE3, SRM, RFC2, NAT1, JMJD4, KIAA0040, ZNF180, BNIP3, DHX32, PPRC1, UTP11, NOVA2, PGK1, YEATS2, PLEKHH3, ABTB3, WNT7A, ARHGEF37, URB1, PARP16, HSPA4, KIAA1958, SERPINA1, RGS17, RRAGD, AMOT, C5orf22, CHRM4, AGPAT4, ARV1, PKD1, GTPBP4, DDB2, ZNF710, MZF1, DNAJC7, EEF1AKMT1, KLF12, ZNF804A, GPRC5A, MPZL2, EMID1, MAPK13, PDCD4, TMEM70, MPV17L2, ASAP2, KRT6A, TMEM92, CD82, EPS8L1, ZNF75D, KDELR3, POLR2F, WHRN, BLVRB, C1QL4, SESN3, ITGB4, PMM2, C1orf210, ZNF467, MRPS7, KCNJ11, RPP25, HAT1, PRPS1, RPUSD2, SLC2A1, FOXO4, C2CD4C, FOXRED2, ZXDC, METRNL, CAMK2D, WDR5, BTBD2, SLC7A6, MYBBP1A, LYAR, DNAJC30, GTF2IRD2, SPRYD4, AP4S1, CA11, TRPC7, COMMD4, PRKCE, LMBRD1, AGK, EMP1, FAM117B, PTCHD4, ZMPSTE24, FAT1, PACS1, CHCHD4, FANK1, CNOT8, GMDS, BRIP1, TESK2, SIGIRR, CCDC59, GAB1, MPHOSPH10, SRSF10, TEFM, PHB1, CYB561A3, ADGRB2, NOP58, MT2A, DDX21, MT1F, OSMR, ITPRIPL1, MBNL2, ANKRA2, PALB2, FHIT, SHPK, SEC61G, PUSL1, ADGRA2, TRAK1, IL17RE, CLMP, MED22, TIGD1, CRKL, IFIT3, LGALS1, SLC25A19, MARF1, INTS4, CISD3, TMEM87B, KREMEN1, MYO9A, SMAD9, IL1RAP, CD164L2, MOSPD3, GAR1, SLC5A6, ZNF124, PNP, PLIN2, MYO1D, ZNHIT6, NDUFAF6, PUS1, RAB37, DOC2A, TMEM209, P4HA1, BLM, GPCPD1, TMEM145, RAB3A, ATF3, PRMT7, TRPM4, EBF4, POLR3K, NIPA1, LAMA5, PAPSS2, CDIP1, TSC22D1, LIAT1, IGF2, WASF2, CIAPIN1, CREBRF, IL18, MSMO1, ZBTB45, MEX3C, CREB3L2, CSRNP1, IGFBP6, SLC3A2, MRPL16, KLF9, UNC5B, CFAP96, GPRC5C, ZFYVE28, TSNARE1, POLR3F, KLF7, NUDC, ZSCAN25, OTUD6B, MAML2, LIF, C1QTNF12, NAP1L5, HARBI1, PADI2, TSR2, PLAUR, RRP15, PLSCR4, OXNAD1, GJB4, TRIB2, LTBP4, GDF15, MFSD2A, SORL1, SRSF7, ARK2C, PTPRF, TMEM126B, KIAA0513, TIMM17A, CEBPA, RRP7A, NCKIPSD, ADCY6, KDM5C, EXOSC8, EXOSC2, GPATCH4, LETM2, METTL8, TIMP2, HMGCL, MYCBP, FAM86B1, WDR46, F2R, KIF13B, SSBP1, DUSP5, CENPP, HNRNPF, RIMKLA, UBXN11, TMEM63B, WFDC3, DENND1A, MKRN1, PSMD6, SKAP1, MXI1, NOTUM, SNCG, OGDHL, OXSM, FBXO4, PFKP, BTG1, KHNYN, C14orf132, RAB26, GAPDH, BMP1, MRPS11, WDR54, CACNA2D2, C1orf53, PGAM1, ATAT1, CAPRIN2, TJP3, ANKRD10, TESMIN, FCHSD1, CHAC2, PYCR3, MCM2, TMEM126A, RNF44, ACSF2, DDIT3, BAG2, SOX12, H1-2, HECA, HDAC4, TENT5C, URB2, TAP1, CCDC85B, DEGS1, WIPF3, VMA21, SPSB3, MICALL2, CALB2, HACE1, UQCC4, PSMC1, TMEM198, SEPTIN6, OPTN, VWA1, CBL, OLFM2, CCDC102A, CD99, WIPI1, COL13A1, UBLCP1, PAM, PRKCA, PDGFC, WDR73, ATP2B4, GADD45A, SWSAP1, COG6, POLE2, CLIC3, GNG7, GSN, VWDE, PRSS22, YPEL2, ZNF326, ALKBH5, PARP12, RMI1, PSMG2, VASH1, DPP4, DENND2B, FZD7, ALKBH2, FAM162A, TEDC2, GBA1, SLC30A4, KLF3, CCDC121, VAT1, GAD1, POLE3, FAM174A, FRAS1, ZNF724, GKAP1, HECTD4, GPR155, FGFBP3, BMP8A, HSPA14, LAMB2, PNRC1, SLC22A17, L3MBTL2, POLR1B, PKM, SPATA7, SLC25A13, BCL6, TMEM40, KLHL18, DLL1, MTMR6, CLIP2, RNF24, MAPRE3, MTG2, TTPAL, WDR43, NEO1, HMBOX1, TMEM255B, NCOA6, ZNF740, MRPL58, TCF7L1, TSPAN18, MYBL2, CASZ1, PES1, TRIM4, ARSA, ISG20L2, TLE6, MRPL43, SPRY2, UBALD2, EXD3, BST2, CLK3, NEBL, PHF21A, TSC22D3, BOP1, WDHD1, MEF2D, IGBP1, NUP93, RYR1, EIF5, CADM4, PPP2R3B, UBTF, SPRY1, SYT3, COL11A2, PIK3C2B, TRMT61A, ATP6V0D1, ELL2, LAD1, DCAF13, SAXO6, RSBN1, NES, DNAJB1, EGR3, SNRNP25, THEM4, DHRS3, CCDC137, ST3GAL6, TTC7A, SBF2, CEMIP, PWP1, RAPGEF2, PSMC4, HCN2, NDUFAF4, WSB1, GRAMD4, SUV39H2, GJB3, SLC25A4, CSRP2, STAT5B, TRPM2, RAD51C, FGF2, CCNG2, DGKH, EPHB3, FAM111A, TELO2, ITGA5, PTGS1, SKA3, BEGAIN, CD109, LETM1, SLC9A7, NR4A1, PRSS16, MAP3K8, AREG, GUCA1B, LIPH, LMBR1L, SERPINF2, MOAP1, NOL11, PIK3CD, C3orf18, ADI1, UPP1, CPT1C, EVA1B, DARS2, CDA, TNKS, CDC7, DNASE1, RNF169, RFC3, GPR160, ASS1, EPAS1, TOB1, FAM110C, STC2, AVPI1, TADA2A, COPS3, HOXA13, RFX1, RXRB, HNF1B, PRSS12, CCDC138, LPCAT4, MATCAP1, PPCDC, AIMP2, TBC1D3F, SHD, GFUS, PTPRH, SLIRP, WDR35, FOXL1, GBX2, MEAK7, GGT7, ABCA3, WDR25, KDM3A, IL15, CTU2, MECP2, STAT3, NAGPA, PDE2A, CRAT, SLC26A2, H2AC6, RPS19BP1, SKP2, SOX13, POLR1A, APAF1, SNRPD1, TMCC2, RAP1GAP, EGFR, TOMM40, TNFAIP8, QSOX1, SUSD3, SSBP2, DBP, NOL6, FAM222A, ALG1, PNO1, NCOR2, MOB3A, GPR137B, OAF, FARSB, SEH1L, WDFY1, HELZ, TASOR2, DHX9, ZNF552, NFYB, PLOD1, CITED4, STK33, OSGEP, ELK3, SAP30BP, ENO3, SOX8, SIX5, ZSWIM8, CCND3, HEATR1, FAM131C, TNK2, GRAMD1A, GRK5, KLF4, ELF3, BMP6, TEX19, MANBA, PSMA5, TTLL7, CA12, WDR45B, CDKN1B, CAMK1D, EIF4B, ZCCHC24, KBTBD8, SDC1, RRAS, AMN1, FAM114A1, PRPF4, H2AC18, RPF1, NRBP2, NPAS2, CBFA2T2, GNAL, TSN, SMIM13, DHCR24, SCO1, MAPK15, RBM45, PSORS1C1, PRR3, HIVEP3, TRIP13, RFX3, R3HDM2, TTC9, POLA1, ZNF35, WDR59, B4GALT6, UBE2H, B3GALNT1, RPA2, KMT5C, EGLN1, BNIP3L, INPPL1, AKAP12, GDA, HK2, JAZF1, ZBTB46, MRPS23, DMXL1, MKNK2, TAF1A, FBXO44, TBC1D17, MAOA, SCARA3, SBNO2, MACF1, HGSNAT, DUSP8, SOCS3, ASF1B, RNF5, NIP7, ZWILCH, SNU13, ELAPOR2, RMDN3, RAB40C, RPS6KA4, RRP1B, IDS, CDCP1, RYBP, GBE1, LIG4, POLR3H, PLS3, FOS, RAB36, PTPRU, CDKN1C, PAX8, EMC3, SMOX, MGAT2, CMBL, SLC36A4, PSMG1, CASP8, FKBPL, TMEM33, NHSL3, UBR4, ZNF385A, PROS1, LFNG, IMP4, EOMES, CNDP2, BARD1, ZFYVE1, FANCE, FLNB, TNNI1, ZSWIM5, POLR3C, LMAN1, FN1, NOL4L, PPP1R13L, GABARAPL1, AP4B1, HAUS7, SHISA4, GALK1, ARID3B, ZNF239, MAP3K1, SELL, MDH1B, SLC22A31, FTSJ3, RRP9, CD9, LCORL, U2SURP, TOMM40L, RNF213, FAM107B, ING4, CDK19, TP53INP2, HPS6, TRMT10C, CCNE2, EPHB2, LANCL2, BRWD1, LRRC46, NFKB2, GUF1, GAS7, ZNF365, STIM1, TMEM65, YAE1, FCHSD2, RNF25, ZC3HAV1L, TOM1L2, PBX3, HPCAL1, MANEAL, EGR2, ICOSLG, AMPD2, PLLP, THRA, P4HA2, PARD6B, SEMA4G, CNOT12, TSEN15, BMPR2, COG2, NFIL3, SLC35C1, HSPH1, MBP, TMC6, FNBP1L, RNMT, TTC39B, DDX20, ZNF510, UPK1A, SLC25A42, RWDD2A, RAB40B, PRTN3, KCNIP4, GPR3, MXD4, SOX9, DOCK6, BCS1L, NBR1, NGLY1, KPNA5, STOML1, TMEM44, TRDMT1, PJA2, NDUFAF8, INPP4B, PLCD1, CRYM, QPCTL, NUFIP1, FAM86B2, SDHAF4, LYRM7, UFSP1, KDM4C, PTP4A3, MINDY2, ARID3A, SLC27A4, TBC1D8B, AHDC1, LTBP1, PARL, PTPRM, GINS4, SRPX, TTLL1, XRCC2, MSH2, KSR2, MAPK7, HIGD1A, BCAS2, IQSEC2, GARIN5A, TOR3A, H4C1, LRRC49, WARS1, CCNI, DDX28, ASNSD1, NPEPPS, GLRX, MCM5, TIMCC, ARHGAP42, CDC25A, MRTO4, LPP, ZMYM2, MCM7, AHNAK2, GPR173, ADAMTS2, CFAP20DC, HR, MRPL24, HSPG2, MAP3K10, PAQR5, DSP, OVOL1, TFAP2C, YOD1, AHSA1, CHD3, ACP2, NUP35, PTPN14, LAMA3, LMTK3, POP5, DCTPP1, CEP162, ANKZF1, CDH1, LAMC1, UBTD1, NCOA5, SLC7A5, TTC3, LAMA2, TAP2, TMSB4X, PIGM, N4BP3, ALS2CL, TPCN2, CCDC92, TATDN3, PLAU, HDAC5, FAM43A, PALM, CXCL8, ADSL, PPARG, PDRG1, TFPI, SLC30A6, LIMCH1, EEF2, ZNF629, MAPK8IP3, CNNM2, DHX37, MRPS18C, KIFC3, RFC5, GNG4, TTBK2, ZSCAN16, ZNF704, ZMYM3, GUCY2D, F10, CTSB, PDGFA, PBXIP1, UACA, NTHL1, TOR1A, VRK1, PTGER4, PGM1, IMMP2L, CRYL1, CTIF, DNLZ, TNFRSF10D, ZNF100, HEMK2, COA7, RSPH3, DCLK1, SLC66A3, SDF2L1, SPP1, TLCD1, SLC2A12, TEP1, GAREM1, ZFYVE19, HBP1, FBXL20, CALCOCO1, KLC4, PINK1, RAB20, DNAJB2, MRPL4, FAAH2, PIGK, HMG20B, RTN4IP1, RNF182, MAGOHB, CRIP2, SIGMAR1, NEIL1, MAEA, VGLL4, ZNF689, NUP107, TMEM208, COL4A5, LYSMD4, ADSS2, COMMD9, CYS1, THAP10, POGLUT1, THEM6, CCNG1, GON7, BCCIP, RFLNB, ULK1, SLC29A4, HNRNPAB, THAP8, DUSP16, ZNF324, CAPG, PCSK5, RREB1, UCHL5, ARG2, OTUD1, TMEM201, DBR1, RALB, JARID2, DIS3L, PLD3, TSACC, TANC2, SLC38A5, WNT16, LEMD1, FHIP2A, FPGT, ANKRD22, ASIC1, SFXN3, SLC75A1, INSIG1, GPX8, EREG, LYPD3, EML2, LAS1L, PDE12, SHANK2, METTL25B, FBXW4, TOE1, NAA15, STARD4, MAGED2, ASPH, RRS1, SLC25A46, NLGN2, ADCY9, TMEM59, MRPL3, ESRP1, IRF2BPL, ZCCHC12, GOLGB1, SH3YL1, KISS1R, ZNF594, RNPEPL1, MNT, TMEM219, POLDIP2, INSIG2, MCF2L, NDRG1, SF3A3, UBE2NL, SMAP2, UNG, SGSM1, TRPC1, FBXO2, LIFR, NAB2, PGM2L1, TRA2B, MRPL15, PNPT1, BAIAP3, EIF2B3, CAB39L, MRPL36, ZNF283, MMP17, ETV6, ZER1, ORMDL2, TYW2, ZWINT, NFATC2, GPR87, YPEL3, GOLGA7B, POLA2, SOWAHC, IRF6, SREBF2, DBNL, ATG3, NFATC4, CEBPZ, HNRNPUL1, C2orf72, ANGEL2, NSL1, MYB, TIMM23B, LAT2, TRNP1, SPNS2, FSAF1, ANKRD6, NOP53, RNF19B, NOL9, PCMTD1, CCDC18, PCDH1, CCDC71L, KIF3C, HLA-E, NAB1, CCDC71, DLG4, PXDC1, USP32, HIPK3, C1RL, PLXND1, DMXL2, EPHA2, KRT20, ZNF608, SMARCA1, EXOSC9, MTMR3, FANCF, TRAIP, LIX1L, ACAD9, ORC6, B3GNT7, CHCHD7, ESCO2, MTBP, TRIM9, ZNF367, TBC1D8, DOLK, DORIP1, NR3C1, SCD, BCAR3, BHLHE40, DDX31, CENPU, GAL, NIPA2, ATR, UPRT, ISYNA1, BHLHE41, SHROOM2, SLBP, CLDN3, LRP10, AP1G2, TBC1D3H, ARHGAP32, TFAP2A, H4C11, TMEM74B, PFKFB3, NREP, NVL, ZDHHC14, LRRC75A, PSMD12, OTUB2, NCDN, SYNM, TOX2, MACROH2A1, TUBG2, FBXO27, NFKBIB, IRF7, ENOPH1, CSTF2T, NFATC1, BKGD, TIPARP, KMT2C, MCM10, PDSS1, FCHO2, IL17RD, IGF2BP2, DUSP6, EGLN3, SLC15A1, PPIL1, GABBR1, ITM2C, SFPQ, GTF2H2C, KLF10, KRT19, MIB1, TMEM144, ZXDB, TTF2, PUM3, TEF, LDAF1, TNFAIP3, FAM171A2, AKAP13, STX18, BRF2, NCBP1, LYRM2, SLC45A1, DHFR2, CCT5, ADCK1, PREX1, POMT1, MRPL57, EWSR1, HSP90AA1, SYNE2, DEPP1, PERP, ATOSB, DMTN, MCM4, AIRIM, MOCOS, DDX49, RIOK3, SRPRB, CCSAP, THAP12, RPGRIP1, SLC10A4, TRAPPC6A, TMEM158, BACE1, GDAP1, SNAPC3, CDPF1, JCAD, ELAC2, SBK1, SRCIN1, H2AC13, GLRX2, ERVMER34-1, CDKN1A, SOCS5, SIAH2, FA2H, PSMC3, MT1X, PDE9A, DOHH, TP53I11, TIMM21, ENO1, JUP, NOP56, NEURL1B, GJB5, MAGI3, ZMIZ1, NYAP1, DUSP1, CFAP92, IP6K2, SIL1, CDC45, HELZ2, SLC1A1, TARBP1, PUS10, ADPGK, SNTA1, TRMT13, CGB7, ALKBH8, RAB11FIP4, PSMA3, PCGF6, NUDCD1, SNX16, THADA, SAT1, RASSF5, NOL7, EAF2, FOXRED1, ACBD4, ADD3, ACTRT3, FAM234B, TXNL4B, ZBTB1, POP4, IVD, AHCYL2, PRPS1L1, POLR2K, NSUN2, MRPL21, WDTC1, RCAN3, POMZP3, BCKDHA, ARLN, GALNT3, IGFBP3, SUGCT, SYNE3, SERPINA5, JMY, BFSP1, EXO1, BBC3, PLEKHG4, ATF5, MAP1A, PSPC1, APLP1, PSMC2, DHFR, SHQ1, UTP6, SLC35G1, SETD6, KCNQ1, ZNF438, ADGRG6, ST6GALNAC2, RINL, CHRD, NR4A2, RND2, POP1, FEM1C, VEGFA, ZBTB2, MEGF8, POLI, CMSS1, PRRT1, GIN1, ARFGEF3, NEK6, CHST2, TSEN54, DESI1, ADAM19, NPNT, E2F2, CEP41, RAD1, GLYCTK, TIMM23, NCLN, CLMN, SPRY4, RBL2, ZNF821, FOLR1, ZBTB10, CHORDC1, RIPK4, C1QL1, ABCA5, TAF9B, TCTA, FRAT2, PTK2B, PRRC2B, DOCK3, TBC1D12, DLX4, MON1A, PHF1, TRIM8, SPRTN, PRAG1, CA9, CHAF1A, DNM1, BRMS1, RPP40, DNAJC11, SRSF3, FOXO3, BORCS7, TMEM263, MTHFD1, KLHL36, TTYH2, CATSPER1, RXYLT1, FHL1, HGH1, SNRPG, MAMDC2, AQP3, HIPK2, CACYBP, SCFD2, RNF122, TMSB10, ZNF572, PSMB2, PSMD11, SMAD6, OSBPL10, EFHC1, GLIS2, CCDC51, TIMM8B, STK17A, IFRD1, SERTAD3, P2RX4, HDAC6, OLFM1, FAM20A, SAMHD1, GTF3C6, KLHDC10, NOLC1, AGAP1, PRMT3, RNF217, SOCS7, ADORA1, THBS1, LTO1, ALG6, MAST1, TP53RK, NDRG4, CENPM, ZSWIM6, ARL8A, UBXN6, TIRAP, SRSF6, CHRNA5, ZBTB25, BCLAF1, PACRGL, SLC6A6, PTPRS, AFAP1L1, NARF, GRN, TGFA, AMT, PCED1A, DLGAP4, TMEM177, RABEPK, SDR16C5, DHTKD1, COL1A1, MNX1, MLH1, RBL1, RNF128, FOXD1, CDK4, CDKN2D, FH, ZNF268, THSD4, ZNHIT2, PCNA, NKD1, SOX4, TBC1D3B, PTPN12, ZBTB9, AOPEP, POLR1G, SYNGR1, MTERF4, ULK4, MFGE8, SNX33, GDPD5, SLC38A2, TXLNG, ABCC3, DLAT, PDLIM3, NR2F1, LOXL3, KLC3, RCOR2, PCYT2, UTP20, SERPINE1, METTL13, PPP1R3B, KBTBD6, RNASEH2C, UTP14A, FURIN, SDC3, SPDYE2B, SUB1, EHBP1, MAN2C1, PPP2R5B, DHX57, CEP350, WDR75, SMIM12, FAAP24, ARSD, KLF6, C8orf33, SEMA4B, TMOD1, FKBP14, MTARC1, FKBP1B, KLHL28, SNAI3, SIVA1, MCM3, IDUA, CTDSP2, ZMYND19, DST, SZT2, RASSF4, RPL26L1, DUSP4, SPAG1, MAN1A1, LAMB3, RBBP9, ABCF2, PINX1, CHID1, SLC2A3, PAK1IP1, ARFRP1, SRFBP1, MAP3K2, ITGB8
